Paper: PMC4425616
Source: Rummagene, which extracts columns of genes from supplementary tables. Genes are given as human symbols even where the study used another organism, and not in the table's order.

Column: NIHMS672872-supplement-1.pdf-3-Gene_Symbol
Caption: phosphorylation (pSer/Thr-Pro)2. Numerous oncogenes and tumor suppressors are either directly regulated by such phosphorylation (**Supplementary Fig. 1**)
Genes (5): ASS1 BCL11A HOXD13 PSAT1 PTPN13

Column: NIHMS672872-supplement-1.pdf-4-Unnamed_3
Caption: phosphorylation (pSer/Thr-Pro)2. Numerous oncogenes and tumor suppressors are either directly regulated by such phosphorylation (**Supplementary Fig. 1**)
Genes (5): CLIC4 FCGR1A IRX3 LGR4 MPO

Column: NIHMS672872-supplement-1.pdf-5-Unnamed_3
Caption: phosphorylation (pSer/Thr-Pro)2. Numerous oncogenes and tumor suppressors are either directly regulated by such phosphorylation (**Supplementary Fig. 1**)
Genes (6): ACACA HIBADH MACF1 NFE2L3 PDCD4 TBC1D4

Column: NIHMS672872-supplement-1.pdf-8-Unnamed_3
Caption: phosphorylation (pSer/Thr-Pro)2. Numerous oncogenes and tumor suppressors are either directly regulated by such phosphorylation (**Supplementary Fig. 1**)
Genes (7): AARS1 ABCB10 EPB41L2 MYC NIPSNAP2 SORL1 STOM
